Paper: PMC11992896
Gene lists read by software from the paper's tables and supplementary files (Rummagene). Names were converted to human gene symbols, whatever the organism studied; row order is not kept.

Column: 12917_2025_Article_4719.nxml-Table_2-Nearest_gene
Genes (11): EPHA3, PTER, TMEM158, PLSCR5, NEDD1, WDR64, SIAE, IL12B, CGA, DGKB, CLMP
